Paper: PMC5322194
Source: Rummagene, which extracts columns of genes from supplementary tables. Genes are given as human symbols even where the study used another organism, and not in the table's order.

Column: fmicb-08-00270.nxml--6_h
Caption: 19 unique target genes. Some of them are regulated by multiple microRNAs (Tables 2, **3**)  Correlation coefficients between the expression of fungal DEMs for 12 h and their high-confidence targetsKLF4DHTKD1DNPEPSPNTRIM22IFITM2
Genes (5): TTC39C, ATP10D, BARD1, ABCG1, SAP30L

Column: fmicb-08-00270.nxml--Unnamed_8
Genes (6): DNPEP, KLF4, SPN, DHTKD1, TRIM22, IFITM2
